Source: Rummagene, which extracts columns of genes from supplementary tables. Genes are given as human symbols even where the study used another organism, and not in the table's order.

Genes (24): CEBPD, GATAD1, HES5, IFNAR2, IL2RG, KAT8, KLF7, MCFD2, MID1IP1, MT-CO2, MT-CYB, MT-ND4L, NSMAF, PAQR7, PNPLA2, PSME2, RPL23, S100P, SSNA1, TCTA, THAP1, UROD, ZAP70, ZC3H12A
Column: 13075_2019_Article_2010.nxml--Whole_dataset_model
Caption: Genes in each model are reported in Table **1**  Transcripts selected by HSIC LASSO for model training using all samples and only European samplesAC008267.1ACAP3*ARL2BP*ARSAATXN2LCCDC71CCNA2CD97*CKAP4EPM2AIP1FAM84B*FANCFGLE1GSAPHIST1H3E*INPP5E*KIF22L3MBTL2LINS*MAPK8IP1MRP63MRPL38*NME3OSMRPPM1KRANBP6RLTPRSIAH2*SPCS3*SRP14*TRIP13TXNL4BUSP51

Genes (21): ARSA, ATXN2L, CARMIL2, CCDC71, CCNA2, CKAP4, EPM2AIP1, FANCF, GLE1, GSAP, KIF22, L3MBTL2, MAPK8IP1, MRPL57, NME3, OSMR, PPM1K, RANBP6, TRIP13, TXNL4B, USP51
Column: 13075_2019_Article_2010.nxml--European_model

Paper: PMC6842535
